Source: Rummagene, which extracts columns of genes from supplementary tables. Genes are given as human symbols even where the study used another organism, and not in the table's order.

Genes (10): GGT1 GUCY2C ITGA2B GLS GGCT GCG GCA GAA QPCT GLYAT
Column: supplementary_materials_elaf001.docx-3-Feature_2

Paper: PMC11881699
